Gene lists read by software from the paper's tables and supplementary files (Rummagene). Names were converted to human gene symbols, whatever the organism studied; row order is not kept.

Genes (6): FH, GNAS, IGF2, TP53, APC, PRKAR1A
Column: v1.xml-Table_1-Gene

Genes (10): CTNNB1, TP53, CCNE1, FGFR4, IGF2, FGFR1, PRKAR1A, RB1, TERF2, ZNRF3
Column: v1.xml-Table_2-Gene

Paper: PMC5424622
